Paper: PMC8305497
Gene lists read by software from the paper's tables and supplementary files (Rummagene). Names were converted to human gene symbols, whatever the organism studied; row order is not kept.

Column: 13578_2021_658_MOESM1_ESM.docx-2-Unnamed_0
Caption: other classes of small RNA (variant snRNP components, snoRNAs) are of the order of **1**  Additional file 1: Table S1. Quantification of mature miRNAs in stressed EndoC βH1 beta cells. Table S2. Mirna Mimic/Antagomir Treatments In Endoc Βh1 Cells. Table S3. quantitative pcr validation of sirna-silenced coding genes demonstrating dysregulation in ‘transdifferentated’ cells. Table S4. Details of antibodies and experimental conditions. Figure S1. Violin plot of the proportion of somatostatin (SST) positive cells following treatment with miRNA mimics/inhibitors or siRNAs to coding genes. Figure S2. Violin plot of the proportion of somatostatin (SST) positive cells following treatment with siRNAs to coding genes dysregulated in somatostatin positive cells
Genes (7): DNAJC11, GPN1, HNRNPD, SENP7, MALT1, ZNF248, PHF12

Column: 13578_2021_Article_658.nxml--Unnamed_1
Caption: processing. These changes demonstrated dysregulation of constitutive splicing in the form of intron retentions (55.7**4**)  Differentially spliced genes in somatostatin-positive cellsGene symbolDUS4LCLIC4RNU5B-6PDBNL; MIR6837NDUFS3ARHGDIBGTF2IP1TRIM64CNFKBIZVAX1CARFHMGN1NBPF12NUP160AP3M2COL28A1ACAP1HINT2SEPT7P2ACTG2SLC9A8CUTATRAPPC11STAG3L3; STAG3L2ACVR2APRKRIP1PHYKPLMPP3GLT1D1
Genes (24): CLIC4, DUS4L, TRAPPC11, CARF, SLC9A8, NBPF12, ACTG2, NUP160, MPP3, VAX1, PRKRIP1, HMGN1, ACAP1, NFKBIZ, HINT2, ACVR2A, PHYKPL, AP3M2, COL28A1, TRIM64C, NDUFS3, GLT1D1, ARHGDIB, CUTA
